Source: Rummagene, which extracts columns of genes from supplementary tables. Genes are given as human symbols even where the study used another organism, and not in the table's order.

Genes (23): LAMA5 PLEC UNC13A GFPT1 SLC5A7 SCN4A PREPL MYO9A ALG14 MUSK COLQ AGRN LRP4 DPAGT1 SYT2 RAPSN CHAT ALG2 COL13A1 SLC18A3 LAMB2 GMPPB DOK7
Column: coneu-32-696.nxml--Gene
Caption: Congenital myasthenic syndromes (CMS) are a group of rare inherited disorders of neuromuscular transmission [**1**]  Congenital myasthenic syndromesSLC5A7CHATSLC18A3SNAP25BUNC13ASYB1/VAMP1SYT2PREPLMYO9ACOLQCOL13A1LAMA5LAMB2AGRNCHRNE(CHRNA1CHRNB1CHRND)CHRNA1CHRNB1CHRNDCHRNECHRNA1CHRNDCHRNB1CHRNELRP4MUSKDOK7RAPSNSCN4APLECALG2ALG14DPAGT1GFPT1GMPPB

Paper: PMC6735524
